Source: Rummagene, which extracts columns of genes from supplementary tables. Genes are given as human symbols even where the study used another organism, and not in the table's order.

Genes (8): EYA1, MEIS1, NCOA7, OPCML, P2RY11, PDE4D, PTPRD, TRIB2
Column: 1471-2164-14-281.nxml--Human_gene
Caption: nine of which are not in LD with other genes (CG31646, dnc, Dscam, eya, l(3)8**2**  Candidate genes from this study with human homologues implicated in normal and disordered sleepPDE4DEYA1OPCMLNCOA7P2RY11TRIB2DscamMEIS1PTPRDApoE

Paper: PMC3644253
